Paper: PMC12063340
Gene lists read by software from the paper's tables and supplementary files (Rummagene). Names were converted to human gene symbols, whatever the organism studied; row order is not kept.

Column: 12967_2025_6521_MOESM1_ESM.xlsx-Table_S3-Unnamed_7
Genes (80): ABCA8 C1S CASP1 CCL19 CCL20 CCL21 CCL5 CD1A CD1B CD1C CD1D CD2 CD3D CD69 CD96 CTSK CXCL11 CXCL12 CXCL13 CXCL2 DEFA4 DHRS2 DUSP1 EGR3 FAP FBN1 FCN2 FGR FYB1 GEM GLRX GP2 GPR183 GPX4 GZMA GZMB HMGCS2 HNF1A ID2 IL10RA IL22 ITGA4 ITGAL KIR2DL4 KIR3DL1 KLF9 LAMP3 LAT2 LEFTY1 LGALS1 MAFB MXRA5 NCR2 NOS1 NPPB NR1H4 PDLIM3 PDX1 PIK3CG PLIN2 PLSCR1 PSMB9 PTH RNASE3 RRAGD SCGN SGK1 SLAMF7 SLC11A1 SLC2A3 SNAI2 SRPX TAP1 THBS1 THBS2 TNFRSF11A TNFRSF8 VAMP5 VCAM1 ZBP1

Column: 12967_2025_6521_MOESM1_ESM.xlsx-Table_S7-Table_S7_The_function_of_marker_genes_of_cellular_states
Genes (27): APOBEC3B CBR1 COX5B CXCL11 CYTH4 DIRAS3 FOXL2 GATA4 GPD1 GPX4 GZMA GZMB HLA-G HOXA1 IFI6 ITGA4 ITGAM LAMP3 MAPK4 MMP14 MUC7 PIK3CG PLAAT4 PRF1 SPAG5 TCF21 ZBP1

Column: 12967_2025_6521_MOESM1_ESM.xlsx-Table_S7-Unnamed_4
Genes (36): ADH1B CASP1 CCL19 CCL21 CCN4 CCR7 CD247 CNN1 COL5A1 COL5A2 CTSK CXCL10 CXCL12 DCN DUSP1 EGR3 FAP FBN1 FOLR2 GADD45B ID2 KLF9 MBD2 OLFML2B PLSCR1 PSMB8 PSMB9 RGS2 SERPINF1 SGK1 SNAI2 SRPX TAP1 THBS1 THBS2 ZEB2
